Source: Rummagene, which extracts columns of genes from supplementary tables. Genes are given as human symbols even where the study used another organism, and not in the table's order.

Genes (7): MTF2 IL1A F8 DAXX FKBP4 CCS SLC11A2
Column: fonc-14-1388868.nxml-Table_1-Gene_Symbol

Paper: PMC11267503
